Paper: PMC7462614
Gene lists read by software from the paper's tables and supplementary files (Rummagene). Names were converted to human gene symbols, whatever the organism studied; row order is not kept.

Column: elife-55794-supp1.xlsx-file1D-Unnamed_8
Caption: species distribution, which vary in altitude, annual precipitation and aridity (Figure 1—figure supplement 1, **Supplementary file 1A**)  file 1A.Geographical and environmental statistics file 1B. Sequencing and mapping statistics file 1C. Genome-wide genetic differentiation file 1D. FST outlier high genetic differentiation NF414 vs. NF303 file 1E. FST outlier high genetic differentiation NF303 vs. GNP file 1F. FST outlier high genetic differentiation NF414 vs. GNP file 1G. FST outlier low genetic differentiation file 1H. Distribution of fitness effects file 1I. Pathway overrepresentation DoS file 1J. FST outlier genes differentially expressed with age file 1K. Pairwise Wilcoxon rank sum test P values for Consurf score with N. orthonotus as outgroup file 1L. Pairwise Wilcoxon rank sum test P values for Consurf score with N. rachovii as outgroup
Genes (7): COPS8, GSTT2, HIBCH, JARID2, PHF23, SLC23A2, SRRM2

Column: elife-55794-supp1.xlsx-file1G-Unnamed_3
Genes (7): ALDOC, CNOT11, FAM222B, HECTD4, LCP1, SRSF1, SYNPO2L
